Gene lists read by software from the paper's tables and supplementary files (Rummagene). Names were converted to human gene symbols, whatever the organism studied; row order is not kept.

Genes (24): ASXL1 BCORL1 BRAF CARD11 CDKN2A DNMT3A EGFR EP300 EZH2 FLT3 GATA1 HLA-A IKZF1 JAK3 KRAS MED12 NF1 NOTCH1 NRAS PTEN PTPN11 TBL1XR1 TP53 ZFHX3
Column: can-25-3629_supplementary_tables_suppst1-13.xlsx-Table_S4-Unnamed_5; can-25-3629_supplementary_tables_suppst1-13.xlsx-Table_S5-Unnamed_2

Paper: PMC13728809
